Paper: PMC6225571
Source: Rummagene, which extracts columns of genes from supplementary tables. Genes are given as human symbols even where the study used another organism, and not in the table's order.

Column: 40364_2018_Article_146.nxml--Mutation
Caption: by multiple somatically acquired driver mutations, coexisting competing clones, and disease evolution over time [**1**]  therapeutic targeting of individual AML mutationsFLT3IDH1/2IDH2BCL-2KITsorafenib, sunitinib, quizartinibTP53MDM2OthersSF3B1
Genes (6): FLT3 IDH2 KIT MDM2 SF3B1 TP53
